Gene lists read by software from the paper's tables and supplementary files (Rummagene). Names were converted to human gene symbols, whatever the organism studied; row order is not kept.

Genes (17): CD44, RUSF1, PRAF2, RTN1, ENDOD1, COTL1, GAPVD1, RTN4, CYB5B, MCAM, BST2, VAT1, SLC1A1, PIR, CD63, C18orf32, HMOX2
Column: 41420_2025_2560_MOESM3_ESM.pdf-0-gene_name

Genes (13): ALDH2, DPM1, SERPINE2, RTN3, CD44, RTN4, ANKHD1, APOOL, BST2, HMOX2, CYB5B, CD63, TULP2
Column: 41420_2025_2560_MOESM4_ESM.pdf-0-gene_name

Paper: PMC12170863
